Paper: PMC11224396 (part 1 of 2)
Gene lists read by software from the paper's tables and supplementary files (Rummagene). Names were converted to human gene symbols, whatever the organism studied; row order is not kept.

Column: 41598_2024_64517_MOESM6_ESM.xlsx-controlvsm3_kd_deg_all-Table_s1-1_different_expression_of_genes_in_control_C_and_METTL3_knock_down_M3_group
Genes (2198): ZNF860, MICU2, ESF1, TOPBP1, TC2N, ACAP2, BMPR2, ZNF420, MATR3, HAP1, HMBOX1, HSP90AA1, CRYZL1, WDR54, CCDC68, LIN7C, ZNF234, ANAPC4, PSMB9, LINS1, TRIM59, TRAM1, HMGCS1, ARHGEF10, BACH1, ABCB10, KANSL1L, SCYL2, QSER1, DCP2, ZDHHC23, ZC3H15, SRFBP1, DIPK2A, LANCL1, TOP2B, NUDT12, ZFP62, POLI, MPP7, COL26A1, SLC35F5, USP16, BROX, FZD3, ITGB1, ZSCAN12, MAP3K1, USP8, SASS6, UPP1, ALG10B, TRIM52, BBX, RRM2B, RYBP, ZMYM2, PPTC7, SLC26A1, ZFP1, ICE1, CFAP44, USP12, NDFIP2, RIPK4, ZNF765, ZNF81, DMTF1, ELMOD2, APOOL, PNISR, SELENOM, RAPGEF3, BRWD1, MT2A, FBXL3, KRAS, ZNF892, GPM6B, CFB, ASAH2B, ZMYM6, APPL1, ANGPTL4, DOP1A, STMN3, CENPM, COG6, LIN9, EXOC6, LCORL, TRIB3, HECTD1, R3HCC1L, PADI3, TAF1D, KRR1, RBL1, AP5M1, PIGK, PRKD3, RBM27, ZNF566, TMF1, SLC25A16, TGDS, TNPO1, ZNF337, HELLS, LACC1, SLC6A14, UHMK1, NNMT, SKA2, FCMR, MYNN, KLHL9, NAIP, ALKBH7, USP48, TBX2, SACM1L, IL6ST, RMP64, ATP6V1F, CGN, F12, ARVCF, ENPP1, BEST1, RSF1, DBF4, RPL36A, SPART, TRAF5, TUG1, KITLG, ERGIC2, FAM3C, SLC25A46, PDE3A, SALL4, BIRC3, PRPF40A, RGPD8, OBI1, SLC16A8, ABCD3, PLA2G4C, VPS13A, SEMA6B, ZNF124, KLHL2, FAM50B, ZMAT1, MYBL1, BCAT2, JAM3, POU2F1, ZNF816, ZRANB2, USP24, RAB37, RWDD3, RAD51AP1, ZNF367, KPNA4, RDX, FIGNL1, CCDC180, ZNF567, NAPB, CEP43, CARNMT1, RAD18, UGCG, REST, PLOD2, WASL, ZNF292, ZNF267, DYNC1LI2, ZFP3, PIKFYVE, GULP1, TBCK, G2E3, PRPH, MIER1, SCHIP1, ASMTL, ZBED5, SLC4A7, BRAT1, ETV2, DNTTIP2, USP34, FDXR, PHLDA2, MIS18BP1, PPP4R2, KDM7A, NUP107, RBM38, SLC5A3, ISG15, GPT2, SKIL, CHD1, MAP3K20, AGT, ECHDC1, RNF141, LMBRD2, CREBZF, ZNF268, RFX3, MLH3, ZEB2, GFAP, RUNDC3B, NBPF11, SEPTIN11, ZNF441, THAP5, MORC3, LOC128125822, GPBP1, ZNF28, C2orf69, PRKAB2, MANEA, ZFP69B, DCUN1D1, RASA1, TTC39A, SLC30A9, PDCD2L, ZNF518A, USO1, ZNF354A, CCDC82, CEP97, DENND4A, CAB39L, EPHA5, UBR1, IFI44, ARHGAP5, C4B, NTSR1, MSH3, MINAR1, TBC1D23, SMC5, SETX, TASOR2, AGBL3, RMI1, RSRC1, KANTR, ZNF558, ZNF891, PGM3, NR1D2, CPNE8, PRRG3, STRA6, ADAT2, ANKRD36, RIN1, ATOSB, TMOD3, DHX29, RUFY2, ZNF83, TMEM117, ZBTB35, ANKRD13C, ZNF71, PALS1, PHLDB2, PHF20L1, MTM1, NEK10, TMEM170B, DGKE, ARID4B, NPNT, ZNF12, SYNGR2, ZNF189, SAXO6, ACOT4, ZNF25, TRAPPC6B, PPP1R3G, IQCN, UBTD1, NEMF, MOB1B, ZNF100, OXR1, SLTM, PDE5A, CHCHD5, RBPJ, ZC2HC1A, POGLUT1, NBPF4, GOLGA8Q, DAAM1, CLK1, PYGO1, SCN8A, DDIAS, EBLN2, APPBP2, NDUFV2, N4BP2, MAP3K2, REEP1, LCA5, SCAND3, ORC3, TRPM7, PABPC4L, CLCNKA, NAALAD2, GAGE12H, FXR1, PRKACB, HIVEP2, MYLK4, EXTL2, TTC21B, ZNF431, JMY, ZFP30, PSMC6, CTDSPL2, STXBP5L, PDZK1, METTL3, KIAA0825, DDX3X, ARHGAP12, ZNF845, INKA1, BLZF1, NFE2, EBI3, RIMKLA, ZNF823, CEP95, GP1BA, CEP83, CSDE1, ZKSCAN8, SLC2A13, TMEM263, SUV39H2, CENPI, ADAMTS5, TEAD1, GPHRB, YTHDC2, NOSTRIN, SHOC1, MGMT, RNMT, MTLN, USP9X, IPO11, TM4SF4, S100A14, GABRB3, LARP7, CEP63, AP1AR, LCOR, MTNAP1, CRISPLD1, MMS22L, TRIM17, ATR, ATOH8, BSND, RFX7, SLC35A1, IFT80, BPTF, AKAP5, CAPZA1, COL4A3, TUBB3, SOCS6, RDM1, TRIM33, LGR4, CREBRF, IDI1, GNPTAB, DNAH11, KNL1, NBN, ZNF525, TMTC3, PRR7, ZBTB33, TRPC1, KCNK3, MASTL, CD22, TENT5A, MFGE8, VASH2, BRD10, KIF3A, SLC7A2, RARS1, COPS2, FAM114A2, ASH1L, ZFC3H1, LRP12, SLF1, TXLNG, ARAP2, XK, DGKI, CASP3, PGM2L1, ZGRF1, DYRK1A, NHLRC2, SNX14, ZC3H12C, SLC36A4, DPY19L4, SLC5A10, LATS1, DNAJC24, LRRK2, NDC80, GLCCI1, ZHX2, ZNF507, RASA2, CDKL1, LRP6, PPWD1, LARP4, LHFPL2, GNRH1, RABEP1, N4BP2L2, NBEAL1, OTUD4, ATG2B, TRAPPC8, PGLS, MFSD8, SLC35A5, HBS1L, SECISBP2L, MPHOSPH9, KBTBD6, ZBTB6, CDC27, PTBP2, CD2AP, SBNO1, GPATCH2, RANBP6, ZNF664, PGF, NPIPB12, SP3, TNFSF9, BTBD3, HCAR3, RABL3, CHUK, TMED5, ARID3A, VIL1, ZNF766, UGGT2, BZW1, TRIM15, HPGD, CFL2, VPS54, MDM4, SH3BGRL2, CRYGS, ZBED8, DICER1, MTREX, ZNF235, ARID2, IFT81, ZNF484, TUT4, SLC39A6, PPP2R3A, EIF2AK2, ZNF700, CLDN4, CEP135, C1orf53, VWDE, SEC31B, AGAP9, RPP25L, CYP1A1, PARG, RGS14, FNIP1, HYCC2, SMC3, LRRC69, POU5F1, RRAGB, LOC122539214, CAND1, ZBTB41, RLF, DMXL1, KBTBD11, PSME4, XPO4, SWT1, CHMP6, SESN2, AGAP4, RAB40A, PRIMPOL, WDR75, ZNF638, SNX13, CCT8, TSPAN1, PRUNE2, SPRY4, NDC1, TMEM135, ZDHHC11, MPST, ZNF248, SLC52A3, CCDC18, WDR72, NCKAP1, SLC25A36, RBMS1, PJA2, FMO5, PLCE1, BBS10, ALOX5, LRP2BP, HOXA9, U2SURP, UBA6, ZNF37A, DZANK1, ASPM, ARTN, GOLGA8N, XPO1, THAP12, HEATR5A, BORCS7, ATOSA, PDK4, CCDC88A, FRK, ARL17A, RABGAP1L, KLHL15, INO80D, SRP72, PPIP5K2, CHST7, GEN1, GAGE12E, IER3, GRM4, RASL10B, PDIK1L, DCAF17, MARCOL, ETNK1, MYOT, RNPC3, IGIP, MUC16, IFT88, IDE, KIF11, PUM3, PBRM1, ETAA1, B3GALT4, KCTD12, CDK4, GJC2, MYEOV, CPEB4, STT3B, RGS5, RAD50, KNTC1, PIK3C3, PKN2, ZNF813, MYCBP2, ADGRG6, ZNF569, MED13, PSD3, BAZ2B, TIGD3, SESN3, SHOC2, FEM1B, SLC19A2, KIF5B, SEC62, TRIM37, CCDC186, FAM161A, ZFP14, SMARCE1, MAGEA11, UFL1, ZNG1A, NUDT14, MTRF1, TSHZ2, PARD6A, BMF, RTKN2, ZNF736, SLC10A7, MDM2, CDK19, H2BC9, ETV4, ODF2L, ZNF44, PHF3, SCN1B, NSUN6, ADAM10, SNX2, GAGE2A, FBXL4, KIAA1958, HCAR2, HSPA14, ATP6V1C1, TBL1XR1, C18orf54, EFR3A, TTLL7, RAB27B, ZNF33B, CEP162, PURB, RAB3A, DNAJC27, NPHP3, ERI1, DEPP1, BIVM, CYB5R2, TCEAL3, CEP78, RND3, PMS1, SREK1IP1, TBC1D10A, PAWR, ARC, DOCK11, RLIM, PLCL2, CASP8AP2, BTBD2, CTNNAL1, ZNF230, UPF2, MAPK9, CATSPER2, STRN3, WDR43, EGLN3, GOLGA8B, CSPP1, TNFRSF14, GLCE, SMC6, PUM2, RAP2A, UBE2Q2, INHA, LRRC40, CDC42BPA, SMIM8, TCF12, RIF1, TRUB1, FER, ZZZ3, SKIC3, ARHGAP42, ATRX, TANK, RYR3, POLR2J3, LNPK, TENT2, NUDT22, UTP15, RELB, NOL8, STYXL1, TMEM238, MBLAC2, BLM, B3GNT3, NAA50, PNPT1, YTHDF3, CYGB, LCN2, KLHL28, ASNSD1, CEP120, PIK3C2A, THAP6, KIAA0232, CXADR, PHIP, STON2, AGO3, PCK1, SREK1, RBMS3, PAQR3, MINDY2, HSP90B1, CEP350, AHR, CNOT6L, DENND4C, MT1E, NKX2-8, AKNA, ZNF701, MYLIP, MOB1A, USP38, LZTS3, SLC25A27, CMTM1, GALNT13, DNAJC13, PYCR3, MAP4K3, ZNF546, ONECUT2, SMCHD1, ERCC6L2, POLR2B, CDC40, RBAK, BRCC3, DEK, FAM111B, MACROD2, FAXDC2, MYPN, BAG4, RICTOR, ABCA5, MFAP3L, CACNB2, GAL3ST1, NKTR, VPS13C, RADX, ASB2, ZC3H12B, FAM135A, FNIP2, STAG1, CCNT1, CCAR1, VPS37A, ARL15, ZNF780A, RWDD4, ZFP69, ZDHHC20, SLC12A2, TMEM67, PRKAA2, SLC35G1, TIGD2, SGTB, THAP2, CCP110, PTPRQ, SPATA13, RB1, GPATCH2L, FBXO30, NFIB, LIFR, ZNF776, ZNF146, HORMAD1, KATNBL1, PDE3B, RBM41, NIPBL, EXPH5, TXNDC5, CEP290, PLAAT4, ZNF780B, SUCO, MAP2K4, GRK3, ZMYM5, TAF1A, ARL6, COL4A4, ANLN, ZNF585B, SETDB2, GTPBP10, FNDC3B, ANKRD26, ZNF674, MTCP1, ARL17B, SOCS4, PARD3B, TTK, ZNF322, TRIP11, FSD1L, ZNF510, ITGA1, TTC3, SCML1, BIRC2, ZNF605, FBXL15, RABGGTB, POLR1F, ARFGEF1, SOCS5, CCDC66, GPNMB, CMTR2, MAK16, FAR1, SRSF11, TBCEL, ZNF112, STING1, ZNF300, PLEKHH2, RAD21, MROH7, DUSP5, LRRC8B, CROT, HSD17B14, BIK, PRPF39, PRKG1, HAUS3, MTMR10, COG3, GNGT1, MIPOL1, UBE3A, PI3, ZNF408, SNRK, PRELID3B, MED21, HSD17B8, ZNF451, PRMT9, ZNG1F, CSE1L, WASHC4, CILP2, CEP55, JMJD1C, ITCH, CHIC1, JAKMIP3, LYSMD3, SHMT2, IREB2, BRCA1, ETHE1, PPAT, FOXN2, CCDC14, CENPC, THOC1, GMCL1, HSPA4L, GLIS1, SLC25A22, GPR180, ZNG1B, MESP1, ZXDB, ESCO2, AGL, IBTK, SPOPL, IPMK, NEK2, EEIG2, TMEM47, FAM43A, ARHGAP18, DNM1L, TMEM40, KPNA5, KPNA3, NPR3, MARCHF7, DCLRE1A, BOD1L1, COL17A1, INHBE, MITF, FAM199X, CEBPZ, SNRNP48, DLX2, AMD1, MYSM1, ROBO3, ZNF121, COX20, TRPT1, RBBP6, TAF4B, ZNF253, CYBB, ERBIN, ATL2, EMC9, ARHGAP28, GUF1, EPC2, PTGES, GNA13, HSPH1, PLXNC1, MTX3, PIK3CA, SMIM29, NMD3, ZNF24, PDZD8, MTBP, SOS2, GUCY1A2, ZNF550, SMG1, TGFBR1, ARL13B, PPP1CB, KCNJ12, GOLT1B, GNB4, AKAP6, RECQL, USPL1, PLEKHA1, GOLGA6L9, ABRAXAS1, ASPH, KRT39, NAA16, ITSN2, MTDH, CALHM5, ZBTB37, ITPRID2, NECTIN3, NUPR1, TSHR, ZNF714, PCGF5, LURAP1L, ZNF644, STK17B, DRICH1, EPM2AIP1, SH2D3C, LRRC37A2, SYNE1, ZEB1, NR3C1, ZNF544, TOPORS, OR51I2, ASMT, POGLUT3, LYRM7, CRB1, MIOS, RB1CC1, GTF2A1, NRAS, ATP11C, HS2ST1, POT1, POLQ, ZNF84, RNF217, KAT2B, OSBPL8, CAB39, MFN1, SLC25A40, IFITM3, ZNF724, NEDD4, SLK, CEP57L1, ST3GAL3, EIF3CL, ID1, MIGA1, USP47, PCMTD1, TET2, ZNF136, HACD2, PTPN12, ZBTB44, ERLEC1, OTUD6B, ZNF704, ELK4, AP1S1, WDR89, DLGAP5, SNX25, FASTKD1, SMC2, RPS6KA3, ZNF600, CHD9, TDRD3, CDC34, FAM227A, PCMTD2, FPGT, VPS8, CARS1, USP49, RAPGEF6, ANKRD18B, RP2, IKZF5, CCNL1, SPPL2A, G3BP2, S1PR2, PUS7L, GPD2, SLC39A4, ACSL4, KIF20B, GOLGA5, SPIN1, MYT1L, WDHD1, KLHL11, FGD4, ARF5, CRK, ITGA6, LEPR, GABRE, TAF2, ZNF443, ZNF808, DNAJC21, METAP2, ZNF775, SMIM15, PDXP, MBTD1, ASCC3, ABCA13, MAP1B, NACAD, FAM217B, CEP192, TMEM161B, SCAF11, DYNLT2, EDIL3, CHM, ARID5A, SCAMP1, CWC22, SH2B2, PRKCI, ZKSCAN1, SVIP, PLK4, ALMS1, ENAH, CDC50A, MPDU1, BDP1, CILK1, UPF3B, CELF2, TIA1, EML6, SAMTOR, ANO3, CENPQ, NEK1, RO60, ZNF607, USP37, METTL14, C2CD5, WWC2, TRMT1L, LPP, MYEF2, MAPK13, HIF1A, NPAT, CDKL5, ZBTB10, GOLGA8A, ECT2, IL22RA1, LRRC58, PALS2, PTER, CPEB2, NIPAL2, COL25A1, LZTFL1, PDE10A, MOSPD2, HLTF, BCLAF3, TMEM106B, ZNF449, TMED8, DDX50, PAPPA2, ZMYM1, PHF6, SERPINE2, GALE, GOLGB1, HMMR, ALG11, REV3L, QKI, UBA3, UBXN4, INTU, SCRN3, EDN2, DNAJC3, CIPC, ZNF182, RESF1, TBC1D2, FCHO2, ANKRD44, SPAST, CERT1, RPS5, BNIP2, PHC3, ATE1, GTF2H1, NRXN3, ZNF770, SLC30A1, PNPLA8, ZNF519, DSEL, ATP13A3, SEPTIN7, CPD, PTRHD1, ATM, LONRF1, MFAP3, AKT3, ARMC1, SLC38A1, NFXL1, CEP85L, MECOM, SAMD9, ZNF266, DENND1B, TACC1, HS6ST2, TLCD4-RWDD3, WWP1, HELQ, PARD6B, TBCE, CLEC2D, AGAP6, SIKE1, IMPACT, MAN2A1, ZNF572, KIF2A, NINJ2, CCDC121, METTL15, PAXBP1, VPS36, ZNF614, SHFL, ITPR2, EIF1AX, HSH2D, LRPPRC, PARPBP, TLE6, ZNF26, HYCC1, PPIG, PYROXD1, SPATA2L, RPAP2, RNF32, CASD1, SLC71A1, RCOR2, TBC1D32, ZNF260, RALGPS2, SUZ12, MGA, KATNAL1, BCL3, HCFC2, SH3YL1, BMAL2, FERRY3, DST, CRYBG3, NBPF12, PABPC1L, TENT4B, WDR44, RPGR, HAUS6, PTBP3, SACK1B, ZNF148, RELL1, NUFIP2, GPSM2, GSTCD, ARHGEF12, LRG1, ZNF141, ZWILCH, CHST6, WDR19, RUFY3, SERINC1, NAA25, MTMR6, RAB8B, EEA1, SETD2, STOX2, DCLRE1C, GRIK2, LRRC38, SEPTIN10, PFKFB2, PTPRN, ALCAM, PREPL, EXOC1, DIS3, CSNK1G3, TNRC6A, NPIPB5, DDX49, CDC7, CDK17, MTMR9, FAM111A, LGALS8, ZNF804A, ZNF652, CNTRL, ODR4, UBE2W, MAP3K7, MAK, ZNF596, ZFYVE16, LNPEP, ZNF430, PTGES2, PCM1, NF1, NFAT5, LTN1, FKBP11, EDEM3, ATG5, CSGALNACT2, PRPF18, CENPU, NEBL, B3GALNT2, PKN1, CACNA2D1, LRRC32, SLC60A2, FRS2, MAPK8, SNAI1, WDR11, NUF2, MIER3, ZNF66, METTL4, FANCM, ZNF561, UTP23, MSH2, ZNF721, C1GALT1, GVQW3, PPP1R15B, FGF2, FEM1C, NSD3, EXOC5, ZNF852, ZBTB8A, ANKRD50, SLC38A2, GALNT1, AHCTF1, SLC16A4, FCHO1, ZRANB3, FAM76B, DNAJC2, DNAJB4, MBNL3, SGK3, ACVR2A, NECTIN4, ZNF432, NUP58, GALNT7, RAVER2, ZNF184, PTAR1, NADK2, PHACTR2, WDFY1, DRP2, GNG11, EFCAB13, RFK, DPP8, DGCR6L, CEP112, CREB1, COL16A1, CHRM1, RAB11FIP2, RAD17, RAI14, CPAP, VAMP7, CCSER2, CLDND1, PIEZO2, OPA1, ARHGAP11A, SMARCAD1, MBNL1, C9orf72, PLCXD2, PTEN, ZNF75A, FBXO3, DGKH, ADM2, ZYG11B, SLF2, PTPRH, ZBTB11, DBT, INTS8, THUMPD1, ANO2, PLS1, FAM171A2, CAPRIN2, SMARCA5, MTF2, VGLL3, MT1X, MYO5C, NBEA, SLC27A6, TNNT2, ZNF107, TRIM2, LMAN1, AEBP2, ZNF565, SCAI, BCLAF1, ZNF529, OPN1SW, GDF15, NECAB2, TMEM92, FAM91A1, ATP11B, WFDC1, POLK, CIBAR1, HSDL2, TWSG1, TRMT13, HAS2, HELZ, LEPROT, PARP14, CHML, CCPG1, SMAD5, PTPN4, SENP7, GPR75, U2AF1, SYCP2, SC5D, GAGE1, COXFA4L2, CLMP, CEP44, TFAM, TSEN34, CHAC1, FNDC3A, PCDHB14, MTHFD2L, REV1, PIGA, RNF19A, CDC42SE2, CUL4B, ZDHHC21, PLAC9, CAMSAP2, BRMS1L, TRIQK, LEAP2, FGD6, ABCG1, EIF4A2, CGGBP1, CDK14, TM9SF3, RNGTT, NOC3L, TLCD4, ATAD5, DBP, DDAH1, APC, WDR35, SCN3B, ATAD2B, RAB43, FBXL17, GAN, MAP2K6, SPDL1, EFCAB7, SAMD12, MYO5A, CSGALNACT1, TAOK1, ARL5A, MTIF2, ZNF521, SETD7, XRN1, MAPK6, CENPE, UBR3, ZFR, SLC7A11, EIF5, SPOCD1, SAMD8, TEF, NHS, EPB41L5, TYW5, AGPAT2, AK3, SSX2IP, GPAM, PTP4A3, FBXO43, RBM12B, USP53, PPP1R12A, IPO7, AGTPBP1, EXOC8, DNAJB14, ZNF195, HOOK3, DNAJC10, ZNF14, KCNMB3, ETV5, ZNF236, MSANTD2, CDK6, TAB3, SAMD5, PDS5A, RASSF8, IL1RAP, ZNF548, ZNF224, ARL4D, DHX36, DNA2, ZNF41, IFIT5, HES7, ATXN3, CPSF2, VPS13B, GOPC, ANP32E, USP25, XRCC2, TOMM5, LRRC37A, RANBP2, HS1BP3, PCDH1, ARL8B, SELENOI, PPARGC1A, PRKAA1, DDX47, BAZ1A, ZNF33A, ZNF23, ART5, TAX1BP1, CDKN1A, PITX1, KIF18A, TTC14, CIP2A, GPC5, GPR135, PRPF38B, KIF21A, CHURC1, PPP4R3B, PGAP6, TRDMT1, MGAT4A, RAB30, KCTD18, SF3B5, B3GNT5, LCLAT1, USF3, TLL1, FNBP1L, LYPD6, DMXL2, ZDBF2, BMI1, TASOR, ZNF468, ZNF888, CYP1B1, MLLT3, ZNF615, LGSN, BBOF1, NICOL1, GPCPD1, SLC15A2, GOLM2, TESC, STAG2, ATAD2, LPGAT1, BARD1, PLA1A, GPR143, ADAMTS6, CFAP70, LEMD3, DCUN1D4, ZNF320, APOL6, PLCB1, ERVW-1, TNFRSF13C, AGGF1, NEB, STARD10, NIN, GSKIP, SPAAR, PNN, CHORDC1, APOL1, EVI5, CEP126, WDR5B, PTPN11, RIOK2, CBFB, ARPP19, CEP70, ZNF675, FAM133B, ZNF180, ZNF597, EID3, AHI1, PLA2G4A, SPINK5, ZNF654, RAB3IP, SMARCA1, RAB33B, NCOA7, PCK2, TLR4, LUC7L3, UTRN, PPP6R3, PDS5B, ZDHHC17, ARFIP1, ATP2B1, MEGF9, BRCA2, ZNF737, KCNIP4, HIPK3, NFYB, ATP8A1, VPS35, SEMA3C, CPA2, KLHL31, GTF3C3, ZNF440, SGO2, ANKRD28, SEPSECS, ROCK2, LRRC3, CDKN2AIP, LOC122526780, KCND3, RGS2, SFT2D2, TOP2A, CD46, ZMAT3, CLIP4, NAPEPLD, PEX5L, THUMPD2, XIAP, FAM13B, SACK1F, YOD1, FZD6, DNAJB9, SLFN12, ZNF678, ZBTB38, ESCO1, ATF7IP2, C21orf91, FYTTD1, RRAS, BICC1, BLTP3B, ADAM9, KLHL13, JRKL, PCNX4, SLMAP, ARRDC3, GAB1, UBL3, DEPDC1, ZNF527, DEPDC1B, MAFB, DLL3, RAC3, VPS50, KMT2E, CLIP1, ZNF738, FMR1, CLK4, NXT2, CST3, SELENOH, ENTPD1, RIC1, NEGR1, ZNF181, UHRF2, CWF19L2, CDC14B, INTS6, GJB5, WRN, TAF9B, USP33, TIMM17B, VEPH1, IL21R, ZCCHC2, CFAP97, SLC39A10, RASSF9, MIB1, GAS2L3, NEXN, LIG4, RASEF, BIRC6, DIAPH3, CRLF2, STARD4, CUL2, THAP9, ARID5B, MON2, NR2C1, CEP170, PTPN13, SACS, ABT1, ZNF17, RINT1, PHF10, TRPM2, DSE, ARHGAP11B, KMT2C, CCDC191, RAD54B, FAABTP, DPY19L3, SPINK13, ATF2, HECTD2, ZDHHC1, MSX2, PHTF2, EMC2, NAA15, MRPS18A, ZNF461, LGALS3BP, YY2, MB, ZNF789, GALNT18, MAN1A2, GPR137C, SGMS2, ADAM12, EPHA7, ACER3, CCDC150, RHOQ, PDE4D, PZP, MOSMO, CPLANE1, AKAP9, CAPN7, CLHC1, ZNF708, SYDE2, EPC1, SUCLA2, JAK2, TMEM181, A2M, METTL18, CCSER1, ZNF302, GCC2, RPS6KC1, GABPA, FOXP1, EEPD1, OXTR, VMP1, SOS1, LUZP2, NLRC3, TRAPPC13, SYNJ2BP, IKBKE, ARFGEF2, ZFX, ANKRD12, ZHX1, SP4, ZNF254, RSRP1, ZNF594, MAMDC2, CEP152, TMEM52, CNTN5, TRIM23, ZNF397, SLC2A4, ZNF91, ALDOC, ARHGAP21, FAM131C, B4GALT6, FHIP2A, MTERF2, EHBP1, BLTP1, SNX10, UBXN2B, BRIP1, BEND6, FAM8A1, CCDC138, CCNT2, CA9, FAT4, KLHL24, ERVK3-1, KCNAB1, ERI2, IQGAP2, HOMER1, COL12A1, STOML1, BTAF1, ALOX15, CEP57, CPAMD8, CCSAP, PIGN, HSPA13, REL, CKAP2, BLOC1S6, ZNF791, CDH3, OTUD3, USP45, ZNF283, SEMA6D, RBBP8, DDI2, DLG1, ZSCAN30, STRN, PM20D2, PHKB, NIPSNAP2, RALGAPA1, ERLN, VPS4B, AKAP11, SLC35A3, ARL5B, CLEC2B, TDG, NFKBIZ, ZBTB26, ZBTB34, NCAPG, OASL, EXOSC9, AFF4, FANCB, EMC6, KLF12, GOLGA4, ZNF695, GOLIM4, GPR158, INTS2, NRIP1, TBK1, LRRCC1, VPS41, NPAS1, ZNF814, RASL11A, USP1, TTBK2, ZNF10, DOCK10, CUZD1, PRMT1, CSAD, PAPOLA, TMED7, ROCK1, NOP58, RAB7B, TMEM121, ZNF800, ITGAV, CCN3, ZNF350, USP15, ICE2, SCUBE3, TOGARAM1, LTV1, ZNF280D, FBXL2, SPEF2, SHPRH, YES1, TMOD2, MMUT, RC3H1, FRMD5, ENO2, ZNF493, AGPS, SHLD2, ISG20, KLF2, PI15, AP1S2, NFE2L2, NAB1, GATA5, TBC1D8B, NUDCD1, TYW3, COPB1, PHF14, PRP4K, SLC16A7, CALD1, MSANTD4, MYO9A, KTN1, RETREG1, KIAA1586, NYAP2, WDR36, GLS, DSC3, PARP10, ZNF570, UACA, ZNF354B, SRSF10, NAA30, ALKBH8, UBN2, MCTP1, SPINK1, SPCS3, BRWD3, TBC1D12, ANKRD36C, RANBP17, RCBTB2, ZNF281, KCTD3, IRAK1BP1, SLC26A2, LDHB, GK5, PEX1, CLASP2, CCNE2, STXBP4, PLAG1, ZNF485, IL4R, MARCHF1, STK26, MARCHF3, POLR3F, MBNL2, GRIK1, GALNTL6, LYPD3, DCPH1, GPRC5C, HACE1, AP4E1, THOC2, CKAP2L, KRIT1, WDR27, L3MBTL1, PLEKHF2, CD164, GADD45GIP1, SLCO1C1, PPP2R5E, BTBD8, RC3H2, ZC3H6, DCAF4L1, ALG9, DDHD1, PRSS53, CLDN18, CEP295, CUL5, TWF1, MTMR7, AFTPH, OSBPL11, BIRC7, RELCH, PGBD4, PAN3, SPRYD3, ITGB8, UEVLD, TMEM123, MOB4, DSG2, TRPS1, ELOVL7, PGGT1B, VRK2, TTN, STAM2, RASSF6, GPATCH11, SYNE2, RBM44, FLRT3, CCDC28B, HELB, CENPF, HSD3B7, DYNC2H1, SHLD3, RNF13, FKTN, RPS6KB1, ZNF286A, AASDH, TMX3, TXNDC16, FZD9, STXBP3, ZBTB1, GRB7, ANKIB1, PGAP1, VPS51, CDC73, MRE11, ALDH1L2, TLK1, ATAD1, NEDD1, KIF15, TNKS2, PANK3, SERPINI1, RIMOC1, DCBLD2, SNAPC2, STK40, ATP7A, MET, ZNF680, SPRTN, RPAP3, BTBD7, ZMAT5, RNF168, SMC4, ZBTB20, ZNF296, CEP128, MCM8, ZNF621, RNF6, GCGR, GMFB, RHEBL1, TSNAX, MALL, POLR2M, SCFD1, APBB1, LMX1B, CYB5R4, AMY2B, C2orf92, NR4A3, STX17, ZNF160, GXYLT1, ZNF280B, MALT1, WNT5A, FKBP14, NUP42, PPP1R9A, KLHL42, ITPR1, PIBF1, ATF1, NANP, DZIP3, FSD1, SENP6, TPR, ARGLU1, PALB2, EIF4E3, ARHGAP29, SMOX, KIF14, MAP4K5, RAPGEF2, ZNF799, VCPIP1, GNAQ, SBK1, CLOCK, BBC3, TCIM, NEK7
